Source: Rummagene, which extracts columns of genes from supplementary tables. Genes are given as human symbols even where the study used another organism, and not in the table's order.

Genes (10): BMPR2, PTGS1, BMPR1A, CCN2, WNT9A, MMP1, TNFRSF11A, ANKH, SOST, WNT10B
Column: v1.xml-Table_3-Gene

Paper: PMC4470170
